Gene lists read by software from the paper's tables and supplementary files (Rummagene). Names were converted to human gene symbols, whatever the organism studied; row order is not kept.

Genes (6): COL1A1, ACAN, MCAM, CDK1, DNER, COL2A1
Column: ijms-22-08614.nxml--Gene_Name
Caption: quantified relative to levels of housekeeping gene 18S. Primer sequences can be found in **Table 1**  Primer sequences for quantitative real-time PCR. ACAN, aggrecan; bp, base pair; COL1A1, collagen type I alpha 1 chain; COL2A1, collagen type II alpha 1 chain; CDK1, Cyclin-dependent kinase 1; DNER, Delta and Notch-like epidermal growth factor-related receptor; Fw, forward; GREM1, Gremlin-1; MCAM, Melanoma cell adhesion molecule; Rv, Reverse18SACANCOL2A1COL1A1DNERMCAMCDK1

Paper: PMC8395239
